Paper: PMC11606119
Gene lists read by software from the paper's tables and supplementary files (Rummagene). Names were converted to human gene symbols, whatever the organism studied; row order is not kept.

Column: 13046_2024_Article_3207.nxml-Table_1-Substrate
Genes (21): MAP3K5 YAP1 RAF1 PIKFYVE TSC2 STK3 NOS3 HK2 USP43 FOXO4 TBC1D1 PDE3B ACLY AR BRCA1 PFKFB2 ACOT4 CREB1 TXNIP AKT1S1 TBC1D4
